Paper: PMC6907057
Gene lists read by software from the paper's tables and supplementary files (Rummagene). Names were converted to human gene symbols, whatever the organism studied; row order is not kept.

Column: JO2019-4216750.nxml--Uniprot_protein_ID
Caption: (Figure 1). This multimolecular structure is the evolutionary equivalent of the yeast GID complex (**Table 1**)  CTLH proteins, gene chromosomal location, and yeast homologsARMC8GID4GID8MAEAMKLN1RANBP9RANBP10RMND5ARMND5BWDR26YPEL5
Genes (11): ARMC8, GID4, GID8, MAEA, MKLN1, RANBP10, RANBP9, RMND5A, RMND5B, WDR26, YPEL5
